Paper: PMC13696728 (part 1 of 2)
Gene lists read by software from the paper's tables and supplementary files (Rummagene). Names were converted to human gene symbols, whatever the organism studied; row order is not kept.

Column: 41392_2026_2794_MOESM4_ESM.xlsx-ST3_2-Pseudobulk_DEG_CON_iLBD_vs_PD
Genes (2186): A2M, A4GALT, AACS, ABAT, ABCA2, ABCA6, ABCA8, ABCA9, ABCB1, ABCD2, ABCG2, ABHD12, ABHD17B, ABHD2, ABHD3, ABI1, ACACA, ACADL, ACAP3, ACCSL, ACER3, ACIN1, ACOT7, ACSL1, ACSL4, ACSL5, ACSS2, ACSS3, ACTG2, ACTN1, ACTN2, ACVR1, ACVR2B, ACVRL1, ACY3, ADAM10, ADAM28, ADAM33, ADAMTS14, ADAMTS4, ADAMTS9, ADAP2, ADARB2, ADCY1, ADCY2, ADCY3, ADCYAP1R1, ADD2, ADGRE2, ADGRL1, ADGRL3, ADH5, ADM, ADORA1, ADRA1B, ADRB2, ADSS1, AEN, AFF2, AGA, AGPAT4, AGTPBP1, AHCY, AHCYL1, AHCYL2, AHNAK, AHR, AIDA, AIF1L, AIFM3, AK1, AK5, AKAP19, ALAS2, ALCAM, ALDH1L1, ALDH2, ALDOC, ALOX5AP, ALPL, AMER2, AMFR, AMH, AMIGO1, AMOTL2, AMPH, ANAPC5, ANGPT1, ANGPTL2, ANK1, ANK3, ANKIB1, ANKRD13D, ANKRD18A, ANKRD40, ANKRD46, ANKS1B, ANLN, ANO5, ANO6, ANP32B, ANXA2, ANXA3, ANXA6, AP1G2, AP2A1, AP3B2, AP3S2, APBB1IP, APC, APLN, APLNR, APLP1, APOC1, APOC2, APOD, APOE, APOL1, APOL2, APOL3, APP, AQP9, ARFGEF1, ARFGEF3, ARHGAP1, ARHGAP12, ARHGAP17, ARHGAP21, ARHGAP23, ARHGAP27, ARHGAP31, ARHGAP42, ARHGAP6, ARHGEF2, ARHGEF37, ARHGEF6, ARIH2, ARL2BP, ARL4A, ARL4C, ARL6IP1, ARL6IP5, ARL6IP6, ARL8A, ARMC1, ARMCX6, ARNT2, ARPC3, ARPC5, ARRB1, ARRDC2, ARVCF, ASB3, ASH2L, ASIC1, ASPA, ASPH, ASPNAT, ASPRV1, ATAD3B, ATE1, ATF6, ATOH8, ATOX1, ATP10B, ATP11A, ATP13A4, ATP1A3, ATP1B2, ATP2B1, ATP2B4, ATP5F1B, ATP5IF1, ATP5MC1, ATP5MC2, ATP5MG, ATP6AP2, ATP6V0C, ATP6V0D2, ATP6V1B2, ATP6V1H, ATP8A1, ATP9B, ATRX, ATXN10, ATXN2, AUH, AURKAIP1, AUTS2, AXL, AZGP1, AZIN1, AZIN2, B3GLCT, B4GALT1, BACE1, BACH1, BAG3, BAG6, BAHCC1, BAIAP3, BARD1, BASP1, BBIP1, BBOX1, BBX, BCAM, BCAN, BCAR3, BCAS2, BCL10, BCL2A1, BCL3, BCL6, BCL7C, BCL9L, BEST1, BEX4, BEX5, BGN, BIN1, BLVRB, BMP6, BMP7, BMPR2, BOC, BOK, BORCS5, BPNT2, BRSK2, BSG, BST2, BTBD3, BTN3A3, C10orf105, C11orf24, C19orf53, C19orf73, C1QA, C1QB, C1QC, C1QL2, C1R, C1S, C1orf162, C1orf54, C1orf56, C21orf91, C2CD2, C3AR1, C3orf70, CA1, CA12, CA14, CA2, CAB39L, CABCOCO1, CABLES1, CABP1, CABP7, CACHD1, CACNA1B, CACNB2, CADM1, CADM2, CADM3, CADPS2, CALB1, CALB2, CALCRL, CALD1, CALM3, CALU, CALY, CAMK2N1, CAND1, CAP2, CAPN1, CAPN3, CARMIL1, CARNS1, CARTPT, CASKIN1, CASP10, CASP4, CASP7, CASTOR1, CAV1, CAVIN2, CBL, CBR1, CC2D2A, CCDC102B, CCDC134, CCDC180, CCDC30, CCDC50, CCDC6, CCHCR1, CCK, CCN1, CCN2, CCNE2, CCP110, CD14, CD151, CD163, CD177, CD22, CD2AP, CD300A, CD320, CD34, CD4, CD40, CD53, CD58, CD68, CD74, CD9, CD93, CDA, CDC123, CDC14A, CDC14B, CDC42EP4, CDH19, CDH20, CDH23, CDH5, CDK14, CDK18, CDK2AP1, CDKN2D, CDS1, CDYL2, CEBPG, CEBPZOS, CELF2, CELF4, CELF6, CELSR2, CEMIP2, CEND1, CENPB, CEP112, CEP126, CEP43, CERCAM, CERS2, CFAP263, CFB, CFH, CFI, CFLAR, CHADL, CHD3, CHGA, CHGB, CHI3L1, CHL1, CHMP4A, CHN1, CHPT1, CHST1, CHST11, CHST15, CHST3, CILK1, CIMAP1B, CITED2, CKAP4, CKMT2, CLDN10, CLDN11, CLDN12, CLDN5, CLDND1, CLEC16A, CLEC2A, CLEC2B, CLEC5A, CLIC2, CLIP1, CLMN, CLSTN3, CLU, CLYBL, CMTM8, CMYA5, CNDP1, CNIH1, CNIH2, CNN3, CNOT12, CNOT4, CNOT8, CNP, CNTFR, CNTN2, CNTN3, CNTNAP4, COL1A2, COL20A1, COL4A1, COL4A2, COL5A3, COL8A1, COL9A2, COL9A3, COLGALT1, COMMD8, COPE, COPS4, COQ10B, CORO1A, CORO2B, CORO7, COX5B, COX6A1, COX6B1, COX7A2L, COXFA4, COXFA4L2, CP, CPAMD8, CPE, CPEB1, CPLX2, CPNE2, CPNE3, CPNE4, CPNE8, CPPED1, CPS1, CPT2, CPVL, CR1, CRABP1, CREB5, CRIM1, CRTC1, CSDE1, CSF3, CSF3R, CSPG4, CSPG5, CSRP2, CSTPP1, CTH, CTNNA3, CTSB, CTSC, CTSH, CTSS, CTSV, CTTNBP2NL, CUEDC1, CX3CL1, CXADR, CXCL1, CXCL10, CXCL16, CXCL2, CXCL8, CYB5B, CYB5R2, CYB5R3, CYBB, CYFIP1, CYP7B1, CYRIA, CYSTM1, CYYR1, DAAM2, DACH1, DAP, DAPK2, DBNDD2, DBX2, DCN, DCPH1, DCTD, DDI2, DDTL, DECR1, DENND2B, DENND3, DENND5A, DEPDC7, DEPP1, DHCR24, DHRS3, DIAPH2, DICER1, DIP2B, DIP2C, DIPK2B, DKK2, DKK3, DLG2, DLGAP3, DLGAP4, DLK1, DMBT1, DMTN, DNAH7, DNAJC3, DNM3, DNPEP, DOCK10, DOCK11, DOCK6, DOK6, DPCD, DPP9, DPYSL2, DPYSL5, DRC8, DRC9, DSCAML1, DTX3L, DUSP1, DUSP5, DUSP6, DYNLT3, E2F1, EAF2, EBF1, EBI3, ECE1, ECHDC3, ECSCR, EDIL3, EDN1, EDNRB, EEF1A2, EEIG1, EFCAB13, EFEMP1, EFHC2, EFNB1, EFS, EGFR, EGR1, EHBP1L1, EHD1, EHHADH, EIF2AK2, EIF3L, EIF4A1, EIF4EBP1, EIF4EBP2, EIF4H, ELAPOR2, ELAVL2, ELK4, ELMO1, ELMOD1, ELOVL1, ELOVL2, ELOVL4, ELOVL7, EMCN, EML1, EML2, EMP1, EMP2, EMP3, ENDOD1, ENG, ENO2, ENPP2, ENPP6, EPAS1, EPB41L3, EPDR1, EPHA4, EPHX1, EPS8, ERBB3, ERG, ERLN, ERMN, ERMP1, ESAM, ESD, ESYT3, ETHE1, ETNPPL, ETS2, ETV1, ETV6, EVI2A, EVI2B, EVL, EXOC6, EYA2, F11R, F13A1, F2RL2, FA2H, FAAH, FABP3, FAM107B, FAM124A, FAM124B, FAM131B, FAM13C, FAM168A, FAM199X, FAM222A, FAM241B, FAM32A, FAM50A, FAM89A, FAM90A1, FAM90A26, FAS, FASTKD2, FAT3, FBL, FBLN1, FBXL16, FBXL5, FBXO2, FBXO27, FBXO31, FBXO32, FBXO34, FBXO42, FBXO44, FBXO45, FBXO7, FBXW4, FCGR2A, FCGR3A, FCGRT, FCHO1, FECH, FER, FERMT1, FERMT2, FEV, FEZ2, FGD4, FGF1, FGF11, FGF13, FGFR2, FGFRL1, FGL2, FH, FHL1, FIGN, FIS1, FJX1, FKBP11, FKBP14, FKBP15, FKRP, FLACC1, FLCN, FLG, FLNC, FLRT1, FMNL2, FMO4, FMO5, FN3K, FNBP1, FNIP1, FNIP2, FNTA, FNTB, FOLH1, FOS, FOXC1, FOXD3, FOXK2, FOXN2, FOXO4, FOXRED1, FOXRED2, FPR1, FRA10AC1, FREM2, FRMD4B, FRMD5, FRS2, FRYL, FSTL1, FSTL3, FSTL5, FUT8, FXR2, FXYD5, FZD5, G3BP2, GAB1, GABARAP, GABRB1, GABRG2, GADD45G, GAL3ST1, GALNT6, GAMT, GAP43, GARIN1A, GAS7, GATM, GBE1, GBP2, GCA, GDE1, GFM1, GGT5, GHITM, GIMAP4, GIMAP5, GIMAP6, GIMAP7, GIMAP8, GJA5, GJB1, GJB6, GJC1, GJC2, GLDN, GLIPR1L2, GLIPR2, GLMN, GLS, GLTP, GLUL, GMEB1, GMIP, GMNN, GMPR, GNAI1, GNAO1, GNB2, GNB5, GNG4, GNS, GOLGA3, GOLGA7, GOLGA7B, GOLPH3L, GPAM, GPD1, GPIHBP1, GPM6B, GPR146, GPR176, GPR183, GPR37, GPR4, GPR62, GPR65, GPR85, GPRC5C, GPT, GPX3, GRAMD1A, GRAMD1C, GRAMD2B, GRHPR, GRID1, GRIN2A, GRINA, GRK3, GRM3, GRM8, GRP, GSDMD, GSK3A, GSK3B, GSKIP, GSN, GSTA4, GSTCD, GSTK1, GSTM3, GSTZ1, GTF2E1, GTF2H1, GTF2H4, GTF2IRD1, GTF3C2, GTPBP2, GTPBP8, GUSB, GYG1, GYS1, H1-2, HABP4, HACL2, HAPLN2, HARBI1, HAUS2, HAUS6, HAVCR2, HBA2, HBB, HBEGF, HCFC1R1, HCN2, HDAC8, HDGFL2, HDHD2, HDHD5, HEATR5B, HEATR6, HEBP2, HECTD3, HECTD4, HECW2, HERC3, HERC4, HES1, HES6, HEXD, HFM1, HHAT, HHATL, HHEX, HHIP, HIBADH, HIBCH, HID1, HIF1A, HIGD1B, HINT1, HINT3, HIP1R, HIPK1, HIPK2, HIPK3, HIRIP3, HK3, HLCS, HM13, HMBS, HMGB2, HMGCLL1, HMGN4, HMGXB4, HNMT, HNRNPA3, HNRNPH2, HOPX, HOXD1, HPF1, HPN, HPS1, HPS4, HPS5, HR, HS3ST5, HSD11B1, HSD17B11, HSD17B14, HSD17B4, HSD17B6, HSD17B8, HSDL2, HSPA1A, HSPA2, HSPA9, HSPB1, HSPB8, HSPBP1, HTATIP2, HTATSF1, HTR2C, HTRA1, HTRA2, HTT, HUWE1, HVCN1, HYOU1, IAH1, IBA57, IBTK, ICAM2, ID1, ID4, IDH2, IDI1, IFI16, IFI44L, IFI6, IFIH1, IFIT2, IFIT3, IFITM10, IFITM2, IFITM3, IFNAR1, IFT122, IFT22, IFT25, IFT46, IFT52, IFT80, IFT81, IGFBP2, IGFBP4, IGFBP5, IGFBP6, IGFBP7, IGIP, IGSF11, IGSF8, IKBKB, IKZF4, IL11RA, IL1R2, IL1RAPL1, IL33, IL33R, IL6, IMMP2L, IMPACT, INF2, ING1, ING3, ING4, INO80, INO80B, INO80C, INO80E, INPP1, INPP5F, INSIG1, INSIG2, INTS1, INTS7, INTS8, IPO13, IQCE, IRAK1, IRAK4, ISCU, ISG15, ISOC1, ITCH, ITFG2, ITGA1, ITGA2, ITGA7, ITGA8, ITGA9, ITGAV, ITGB2, ITGB4, ITGB8, ITM2B, ITPK1, ITPKB, ITPRID1, ITPRID2, ITSN1, ITSN2, IVD, IVNS1ABP, IWS1, JADE1, JADE3, JAG1, JAK1, JAK2, JAK3, JAKMIP3, JAM3, JKAMP, JMJD1C, JMY, JPT2, JTB, JUN, JUNB, JUP, KALRN, KANK4, KANSL2, KAT14, KAT6A, KATNBL1, KAZN, KCNA5, KCNF1, KCNH2, KCNH8, KCNJ10, KCNJ16, KCNJ2, KCNJ6, KCNK1, KCNMB4, KCNN3, KCNS3, KCTD8, KDM2A, KDM3B, KDM4A, KDM4C, KDM7A, KEL, KIAA0408, KIAA1143, KIAA1217, KIAA1328, KIF13A, KIF13B, KIF19, KIF1B, KIF1C, KIF25, KIF2A, KIF5C, KIRREL3, KIT, KLC1, KLF13, KLF15, KLF16, KLF4, KLF6, KLF9, KLHDC2, KLHDC3, KLHL1, KLHL28, KLHL3, KLHL32, KLHL4, KLHL8, KLK6, KLRC3, KMT2A, KMT5A, KMT5B, KNOP1, KPNA2, KPNA3, KPNA4, KPNA5, KRABD2, KREMEN1, KRIT1, KRT222, KYAT1, LACC1, LAIR1, LAMA5, LAMB2, LAMC1, LAMP2, LAMTOR2, LANCL1, LANCL2, LAPTM4A, LARP1, LARS2, LAYN, LCN6, LCP1, LCP2, LDB2, LDB3, LDLRAP1, LEF1, LEPROT, LGALS1, LGALS3, LGI1, LGI3, LGI4, LGR5, LGR6, LHFPL1, LHFPL6, LIFR, LIG1, LILRA5, LILRB1, LILRB2, LINS1, LIPA, LIPE, LLGL1, LMAN2, LMO2, LMO3, LMOD1, LMX1B, LONRF2, LOXL2, LPAR1, LPAR6, LPCAT1, LPGAT1, LPIN1, LPIN2, LPP, LRCH1, LRP1B, LRP2, LRP4, LRRC32, LRRC8A, LRRC8C, LRRC8D, LRRK2, LRRTM2, LSM12, LSS, LTBP1, LTF, LTV1, LURAP1L, LUZP2, LY6E, LY6H, LYPD1, LYVE1, LYZ, LZIC, MAGEC3, MAL, MANF, MAOA, MAP1LC3B, MAP2, MAP3K5, MAP3K6, MAP4K4, MAP6D1, MAP7, MAPK3, MAPK4, MAPK6, MAPK8IP2, MAPRE2, MARCKSL1, MARK4, MAST3, MAST4, MBNL2, MBP, MCAM, MCC, MCFD2, MCL1, MCTP1, MDFI, MDFIC, ME1, MECOM, MED12L, MED23, MEGF10, MEGF11, MEIS1, METRNL, MEX3B, MFGE8, MFSD6, MGP, MGST1, MICA, MICAL3, MKLN1, MKNK2, MLLT11, MLX, MMP28, MMP9, MOBP, MOG, MORN2, MOSPD2, MOV10, MPDZ, MPI, MPZ, MRRF, MRTFB, MS4A4A, MS4A6A, MSI2, MSN, MT-CO2, MT-ND1, MT-ND2, MT-ND5, MT1M, MT1X, MT2A, MTFR1, MTHFD2, MTMR10, MTMR7, MTSS1, MVB12B, MXD4, MXRA8, MYCT1, MYD88, MYH10, MYH7B, MYH9, MYL5, MYO15B, MYO18A, MYO1B, MYO1C, MYO1D, MYO1F, MYOF, MYRF, MYRIP, MYT1, MZT1, N4BP1, NACAD, NAGS, NALCN, NAV3, NBEAL2, NBPF1, NBR1, NCALD, NCAM2, NCAN, NCAPH2, NCBP2AS2, NCF2, NCF4, NCKAP5, NCOA3, NCOA7, NCS1, NDE1, NDUFA12, NDUFA7, NDUFAB1, NDUFAF4, NDUFAF8, NDUFB9, NDUFC1, NEBL, NECTIN1, NECTIN2, NEFL, NEFM, NEGR1, NELL2, NFASC, NFATC2, NFATC2IP, NFIX, NHSL1, NIBAN2, NIF3L1, NIPBL, NKAIN2, NKAPL, NKD1, NKX6-2, NLRC5, NME1, NME2, NMNAT2, NOS1, NOSTRIN, NPB, NPC1, NPDC1, NR1H3, NR2C2, NR3C2, NR4A1, NR4A2, NRARP, NRGN, NRN1, NRXN3, NSF, NSMCE4A, NT5C2, NT5DC1, NT5DC2, NTM, NTRK2, NTRK3, NUCLEOLIN, NUDCD3, NUDT9, NUPR1, NXN, OAS2, OAS3, OAZ1, OCIAD2, OGA, OLIG1, OMD, OMG, OPALIN, OPHN1, OR7A5, ORAI1, ORAI2, OS9, OSBP2, OSBPL1A, OSTF1, OTUD7A, OXTR, P2RX7, PACC1, PACS2, PADI2, PAF1, PAICS, PAIP2B, PAK3, PALD1, PALM, PALMD, PAPLN, PAPSS1, PAPSS2, PAQR6, PAQR8, PARD3, PARM1, PARP1, PARP12, PARP2, PAXBP1, PBLD, PBXIP1, PCBD1, PCBP1, PCCB, PCDH1, PCDH10, PCDH9, PCDHGA12, PCDHGA3, PCDHGB7, PCED1A, PCMTD2, PCNA, PCNX2, PCP4, PCSK5, PCSK6, PDCD4, PDCD6IP, PDE1A, PDE1C, PDE2A, PDE4A, PDE6B, PDE8A, PDGFB, PDGFRA, PDIA2, PDIA3, PDIA4, PDK4, PDLIM4, PDZD2, PDZD8, PDZRN4, PECAM1, PELO, PENK, PERP, PEX5L, PFKFB3, PFN2, PGAM1, PGAM2, PGAM5, PGBD2, PGM2L1, PGP, PHACTR3, PHACTR4, PHAF1, PHF1, PHF12, PHF19, PHF21B, PHGDH, PHKA2, PHLDA2, PHLDA3, PHLDB1, PHLDB2, PI15, PI4KB, PICALM, PICK1, PIEZO2, PIGF, PIGN, PIGQ, PIGT, PIK3C2A, PIK3C2B, PIK3C3, PIK3CB, PIK3R1, PIP4K2A, PITPNM1, PITPNM2, PIWIL2, PJA2, PKIB, PKP4, PLA1A, PLA2G4A, PLA2G4B, PLA2G4C, PLA2G6, PLAAT3, PLAC8L1, PLAT, PLBD2, PLCB2, PLCH2, PLCL1, PLCXD2, PLD1, PLD3, PLEKHA1, PLEKHA2, PLEKHB1, PLEKHG3, PLEKHH1, PLEKHM2, PLEKHO2, PLIN1, PLOD2, PLP1, PLP2, PLPP1, PLPP2, PLPP4, PLPPR1, PLPPR2, PLSCR1, PLSCR4, PNKD, PNMA8A, PNPLA8, POGK, POGZ, POLA1, POLK, POLR2A, POLR3E, POMC, POMGNT2, POU2F2, PPFIBP2, PPM1G, PPM1K, PPP1R14A, PPP1R16B, PPP1R17, PPP1R1B, PPP1R21, PPP1R3C, PPP2R2B, PPP2R5A, PPP3CA, PPP3R1, PPP6R1, PPP6R2, PRAMEF11, PRAMEF15, PRCP, PRDM11, PRDM8, PRDX2, PRDX3, PREB, PRELP, PREX1, PRICKLE2, PRIMA1, PRKACB, PRKCA, PRKCH, PRKCQ, PRKN, PRL, PRMT2, PROX1, PRPF38B, PRPF4, PRPF8, PRR18, PRR5L, PRRC2A, PRRG1, PRSS23, PRUNE2, PRXL2A, PSAT1, PSD2, PSD3, PSMB1, PSMB4, PSMB6, PSMB8, PSMB9, PSMD14, PSMD2, PSMD4, PSME1, PSME4, PTBP2, PTCH1, PTH1R, PTMS, PTN, PTP4A3, PTPDC1, PTPRB, PTPRD, PTPRG, PTPRK, PTRHD1, PTTG1IP, PXK, PYCR1, PYGL, PYGM, PYGO1, PYGO2, QKI, QRICH2, R3HCC1L, R3HDM2, RAB13, RAB1A, RAB33A, RAB34, RAB3C, RAB7B, RAC2, RAF1, RALB, RALGDS, RAMP1, RANBP3L, RAPGEF5, RAPH1, RASA1, RASAL1, RASGRP2, RASGRP3, RASL10B, RASL12, RASSF2, RAVER2, RB1, RBM15, RBMS3, RBMXL1, RBP1, RBP7, RBPJ, RBPMS, RC3H2, RCOR3, REC8, RECQL5, REEP3, REPS2, RETREG1, REV1, RGL3, RGR, RGS1, RGS4, RGS6, RHBDD2, RHBDF2, RHBDL2, RHOC, RHOU, RHPN2, RICTOR, RIDA, RIPOR1, RIPOR2, RMP64, RNASE1, RND3, RNF115, RNF125, RNF13, RNF144B, RNF166, RNF19A, ROBO4, ROGDI, RORA, RPAIN, RPE, RPP38, RRAS, RRP1, RSPO2, RSU1, RTKN, RTL5, RTN1, RTN2, RUBCNL, RUFY2, RUNDC3B, RXRA, RYR2, RYR3, S100A12, S100A16, S100A4, S100A8, S100A9, S100PBP, S1PR1, S1PR3, S1PR5, SAMD12, SAMD14, SAMD4A, SAMD4B, SAMHD1, SAP25, SAP30BP, SAP30L, SART3, SBF1, SCAMP4, SCARA3, SCARB2, SCARF1, SCD, SCG2, SCG3, SCIMP, SCIN, SCLY, SCN4B, SDC2, SDE2, SDF2, SDF2L1, SDHAF3, SEC14L1, SEC14L2, SEC14L5, SEC61G, SECISBP2L, SELE, SELENOK, SELENOM, SELL, SEMA3B, SEMA3C, SEMA3G, SEMA4B, SEMA4C, SEMA4D, SEMA6A, SEMA6B, SEMA7A, SENP3, SEPTIN2, SEPTIN4, SEPTIN6, SEPTIN8, SERP1, SERPINA1, SERPINA3, SERPINH1, SERTAD4, SFRP1, SFRP5, SFT2D1, SGCD, SGCE, SGK1, SGK2, SGSH, SGTB, SH3BGRL3, SH3BP5, SH3GL3, SH3GLB2, SH3PXD2A, SH3TC2, SHANK1, SHC1, SHE, SHISA2, SHOC2, SHTN1, SIGLEC9, SIL1, SIRAL2, SIRT2, SIRT5, SLA, SLAIN1, SLC10A4, SLC11A1, SLC12A2, SLC13A5, SLC14A1, SLC16A4, SLC16A9, SLC17A6, SLC18A2, SLC1A1, SLC1A2, SLC1A3, SLC1A4, SLC1A5, SLC22A15, SLC22A17, SLC24A2, SLC24A4, SLC25A13, SLC25A37, SLC25A4, SLC25A48, SLC26A2, SLC27A6, SLC29A2, SLC2A13, SLC2A3, SLC31A2, SLC35A4, SLC35C1, SLC35G2, SLC38A5, SLC39A12, SLC39A14, SLC39A7, SLC3A2, SLC44A1, SLC45A3, SLC47A2, SLC4A1, SLC4A3, SLC4A4, SLC5A11, SLC5A3, SLC6A11, SLC6A3, SLC6A4, SLC6A8, SLC6A9, SLC7A11, SLC7A14, SLC7A6, SLC9A6, SLCO1A2, SLCO3A1, SLCO4A1, SLFN11, SLIT3, SLITRK1, SLTM, SMIM10L2B, SMIM20, SMOC1, SMPD4, SMS, SNAP91, SNCA, SNCB, SNCG, SND1, SNORC, SNU13, SNX1, SNX4, SNX6, SOAT1, SOCS5, SOCS7, SOD1, SOX10, SOX7, SOX8, SOX9, SP100, SPA17, SPAAR, SPAG7, SPARC, SPARCL1, SPATA13, SPCS3, SPG7, SPNS2, SPOCK1, SPOCK2, SPOCK3, SPON1, SPP1, SPPL2B, SPR, SPRYD3, SPSB2, SPTB, SPTBN2, SPTLC2, SPTSSB, SQSTM1, SRARP, SRCIN1, SRD5A1, SRD5A3, SREBF1, SRGN, SRL, SRM, SRPK2, SRPRA, SRRD, SRRM2, SRSF4, SS18L1, SSH3, SSNA1, SSPN, SST, SSTR1, SSX2IP, ST18, ST3GAL4, ST3GAL5, ST6GALNAC6, ST7L, STAB1, STAG1, STAM, STAMBP, STARD3, STARD3NL, STAT2, STIM1, STING1, STK11, STK25, STK32A, STK33, STK39, STMN1, STMN3, STMN4, STOM, STOX2, STPG1, STRADA, STRN, STRN4, STXBP3, STXBP6, SUGP1, SV2C, SVEP1, SYBU, SYNE1, SYNE3, SYNGR2, SYNGR3, SYNJ2, SYT1, SYT4, SYTL4, SYTL5, TAB2, TAC1, TAF11L13, TAF11L4, TAF11L6, TAF11L8, TAF1C, TAGLN, TAGLN3, TAP1, TAP2, TAS2R38, TBC1D2, TBC1D2B, TBCD, TBKBP1, TBXAS1, TCAP, TCEAL8, TCF7L2, TCIM, TCIRG1, TCN2, TCP11L2, TCTN1, TECPR2, TECR, TECTA, TEK, TENT4B, TENT5C, TERF1, TERF2, TESK2, TEX14, TF, TGFA, TGFB3, TGFBR2, TGM2, TGOLN2, TH, THADA, THAP8, THBS2, THOC6, THRA, THSD4, THSD7A, TICAM1, TIE1, TIMM10, TIMM17A, TIMM44, TIMM50, TIMM8B, TIMMDC1, TIMP1, TIMP2, TIMP3, TINAGL1, TIPARP, TJAP1, TJP1, TLCD5, TLNRD1, TLR1, TLR4, TM9SF2, TMBIM6, TMC6, TMC8, TMCC1, TMCC2, TMCC3, TMED7, TMEFF1, TMEFF2, TMEM106B, TMEM106C, TMEM108, TMEM109, TMEM119, TMEM120A, TMEM125, TMEM126B, TMEM128, TMEM130, TMEM132A, TMEM132B, TMEM138, TMEM140, TMEM141, TMEM144, TMEM147, TMEM14C, TMEM151A, TMEM156, TMEM165, TMEM176A, TMEM176B, TMEM178A, TMEM208, TMEM220, TMEM222, TMEM273, TMEM35A, TMEM50A, TMEM59, TMEM59L, TMEM63A, TMEM64, TMEM87A, TMEM98, TMLHE, TMOD2, TMOD3, TMPRSS3, TMPRSS5, TMSB10, TMT1A, TMTC1, TMTC2, TMTC4, TNFRSF14, TNFRSF1A, TNFRSF1B, TNFSF10, TNFSF13, TNR, TNRC6B, TOMM5, TOP2B, TP53, TP53BP2, TP53INP2, TP53TG5, TP63, TPD52L1, TPH2, TPM1, TPM4, TPPP, TPPP3, TPRA1, TRAF3IP2, TRAPPC10, TRAPPC5, TRDN, TREM2, TRIB2, TRIM2, TRIM36, TRIM5, TRIM58, TRIM59, TRPC4AP, TRPM3, TRPS1, TSC22D1, TSC22D3, TSC22D4, TSN, TSPAN15, TSPAN4, TSPAN8, TSPOAP1, TSPYL2, TSSC4, TTC23, TTC38, TTLL7, TTYH2, TUB, TUBA1A, TUBA1C, TUBA4A, TUBB2A, TUBB2B, TUBB4B, TUBG2, TXNDC17, TXNDC5, TYMP, TYMS, TYROBP, UBA1, UBA2, UBE2A, UBE2D3, UBE2I, UBE3B, UBLCP1, UCHL1, UGGT2, UGT8, ULK2, UNC13C, UNC5B, UNC5C, UNG, UQCR10, UQCRHL, USF3, USP12, USP16, USP2, USP31, USP32, USP37, UTP20, UTP3, UTP6, UVRAG, VAMP5, VASH1, VASP, VAT1L, VDAC2, VEGFA, VEZF1, VGF, VLDLR, VMAC, VN1R1, VPS13C, VPS26A, VPS4B, VPS52, VPS54, VPS72, VRK2, VSIG4, VSIR, VSTM2B, VSTM2L, VWA1, VWA5A, VWF, VXN, WARS1, WASF1, WHRN, WIPF1, WLS, WNK1, WSB1, WSCD1, WWTR1, XAF1, XBP1, YBX3, YPEL4, YWHAG, YWHAH, ZBTB1, ZC3H13, ZC3HAV1, ZCCHC12, ZDHHC11B, ZDHHC7, ZDHHC9, ZEB2, ZFHX3, ZFP36L1, ZFPL1, ZFYVE16, ZFYVE21, ZIC2, ZIC5, ZNF117, ZNF143, ZNF146, ZNF219, ZNF366, ZNF385D, ZNF451, ZNF536, ZNF543, ZNF554, ZNF580, ZNF592, ZNF595, ZNF652, ZNF665, ZNF692, ZNF780B, ZNF787, ZRSR2, ZSCAN31

Column: 41392_2026_2794_MOESM8_ESM.xlsx-ST_7_1-Unnamed_6
Genes (8): ADCY1, ADCY2, ADCY3, ADCY4, ADCY5, ADCY6, ADCY7, ADCY8

Column: 41392_2026_2794_MOESM10_ESM.xlsx-ST9_1-TENET-Astrocyte_node_state
Genes (134): ADAM22, ADCY1, AEBP1, AKAP10, ALPK1, ANO6, ARHGEF3, ARID5B, ARNT2, ARRB1, ASAP3, ATF7IP, ATP13A4, ATXN7L1, BMPR1A, C3, CABIN1, CAMK2G, CCDC146, CD99, CEBPD, CLDN11, CNTFR, CNTNAP1, COL21A1, CORO2B, CTIF, DAB2IP, EAF2, ELL2, ENO1, EPHX1, ESRRG, ETV6, EYA1, EYA2, F3, FAM20C, FOS, FOXN3, FRMPD3, GFRA2, GLI2, GLIS3, GPAM, GPI, HIF3A, HMBOX1, HSPA1A, ID4, IFI16, ITPKC, JARID2, JUN, KAT2B, KIAA0319, KLF12, LIMK2, LMO3, LOXL2, LRP4, LUZP2, MAGED1, MASP1, MED27, MFAP3L, MIB1, MMD2, MSRA, MTSS2, MYBPC1, MYO1E, NCOA2, NDRG1, NFIB, NKAIN3, NR2F1, NR3C2, NUBPL, OPHN1, PAPLN, PBX1, PDLIM5, PIR, PKNOX2, PLEKHA6, PLSCR1, PLXNA2, PPARGC1A, PPP1CB, PRKN, PTPN9, RAB7A, RALGDS, RASD1, RFTN1, RFX2, RHOB, RIPOR2, SEMA6D, SEPTIN9, SERPING1, SLC15A2, SLC16A7, SLC16A9, SLC44A3, SLX4IP, SMAD1, SMAD3, SNTA1, SOD2, SOX5, SPARC, STOX1, SULF1, SUSD6, SYNPO2, TCF4, TEAD1, TIPARP, TLR4, TRPS1, TTYH1, UBASH3B, UBC, UBE2E3, WTAP, YBX3, ZBTB20, ZBTB7C, ZFHX4, ZHX2, ZHX3, ZMYND8

Column: 41392_2026_2794_MOESM14_ESM.xlsx-ST13_1-AST_T1_C2
Genes (146): ACTN1, ADAM12, ADM, AEBP1, AKAP10, ALPK1, ANKDD1A, ANOS1, AQP1, ARID5B, ASAP3, ATP11A, ATXN7L1, B4GALT5, BMPR2, BTG2, C11orf96, C1RL, C3, CABIN1, CALN1, CAMK1D, CCDC85A, CD99, CDC14B, CEBPD, CFAP54, CHSY1, CLDN11, CNTNAP1, CNTNAP3B, COL11A1, CORO2B, CP, CPAMD8, CRISPLD1, CSMD2, DAB2IP, ELMOD1, EMP1, ENO1, ENO2, FAM20C, FN1, FOS, FRMPD3, GADD45B, GALNT16, GALNT2, GAPDH, GBP2, GFRA2, GNA14, GPC6, GPI, GRHL3, GYG2, GYS1, HDAC7, HRH1, HS6ST3, HSPA1A, HSPA1B, IFI16, IGFBP7, IL1RAP, ITPKC, JUN, KLF7, LIMK2, LOXL2, LTBP1, MAP3K14, MASP1, MED27, METTL2B, MFAP3L, MFHAS1, MLXIP, MRTFB, MT1E, MT1M, MT3, MYH9, MYO1E, NAMPT, NDRG1, NOD1, NRXN3, OGFRL1, OSMR, PAM, PIRT, PKD1, PKNOX2, PLPP4, PLSCR1, PLSCR4, PMP2, PPP1CB, PREX1, PTPN9, RAB7A, RALGDS, RASD1, RASGEF1B, RETREG1, RFTN1, RGS20, RHOB, RIMBP2, ROBO2, RPL12, SCARA3, SCN1A, SEPTIN9, SERPING1, SHISA9, SIPA1L2, SLC16A7, SLC44A3, SMAD1, SMAD3, SPSB1, ST6GAL1, STAT3, STUM, SULF1, SULF2, SUSD6, TIPARP, TJP2, TMBIM1, TTN, UBASH3B, UBC, UST, VCAN, VEGFA, WTAP, WWTR1, YBX3, YTHDF1, ZFP36, ZFP36L2, ZNF608

Column: 41392_2026_2794_MOESM14_ESM.xlsx-ST13_1-AST_T2_C1
Genes (94): ABTB3, ACTN1, ADAM12, AEBP1, ALPK1, ARHGAP39, ARID5B, ATP11A, C1RL, C3, CABIN1, CADPS, CALN1, CAMK1D, CAST, CCDC85A, CD99, CEBPD, CHSY1, CLDN11, CNTNAP1, COL11A1, CORO2B, CP, CPAMD8, CSMD2, DAB2IP, DNAH5, ELF2, EMP1, FAM20C, FN1, FOS, GADD45B, GALNT2, GAPDH, GFRA2, GNA14, HILPDA, HSPA1A, HSPA1B, IL1RAP, INPP5F, JUN, KAZN, KCTD3, KDM4C, LIMK2, LOXL2, LTBP1, MASP1, MED27, MT1M, MT1X, MT2A, MYO1E, NAMPT, NDRG1, NOD1, NRXN3, PAM, PFKP, PIRT, PKNOX2, PLOD2, PLPP4, PTPN9, RALGDS, RASD1, RASGEF1B, RFTN1, RHOB, RPL34, RPL37, SCN1A, SEPTIN9, SERPING1, SHISA9, SLC16A7, SLC4A8, SNED1, SPATA13, ST6GAL1, SVIL, TMEM165, TSC22D2, TTN, UBASH3B, VCAN, WSB1, WTAP, WWTR1, YTHDF1, ZFP36

Column: 41392_2026_2794_MOESM14_ESM.xlsx-ST13_1-AST_T2_C3
Genes (58): ALDH1L1, ANGPTL4, ANO6, ANOS1, AOPEP, AQP1, ARHGEF3, ASAP3, B4GALT5, CDC14B, CHI3L1, CLIC4, CNN3, CNTNAP3B, CPNE8, CRISPLD1, DNER, DPYSL3, ELL2, ELMOD1, F3, FGF2, FRMPD3, GLI2, GLUL, GYG2, IFI16, ITPKC, MAN1C1, MAOB, MAP3K14, MATN2, MFHAS1, MRTFB, MYH9, NAV1, OSMR, PLSCR1, PPFIA1, PREX1, RETREG1, RGS20, SCARA3, SERPINA3, SIPA1L2, SLC39A14, SMAD3, SOD2, ST8SIA1, STAT3, STUM, SULF1, SUSD6, TANC1, YBX3, ZBTB7C, ZFP36L2, ZNF608

Column: 41392_2026_2794_MOESM14_ESM.xlsx-ST13_1-MIC_T1_C2
Genes (216): ACER3, ACSL4, ACTB, ACTR2, ADAM9, ADGRE2, AGFG1, AGO3, AKAP10, ALPK1, ANK2, APOE, ARHGAP18, ARIH1, ARMH3, ASAP1, ATP11A, ATP13A3, ATP2A2, B2M, BABAM2, BAZ1A, BCAT1, BCL6, BIN1, C1QB, C1QC, CAPZA1, CD163, CD163L1, CD74, CDYL, CEBPD, CELF1, CHCHD3, CHD1, CHSY1, CLEC7A, CLTC, COPA, CPEB4, CSNK1A1, CTSC, CUL1, CYBB, DCAF6, DDX10, DDX21, DNAJC13, DNAJC3, DSE, DTNB, DTNBP1, EEF1A1, EEIG2, EML4, EPB41L3, EPSTI1, ERC2, ERP44, EXOC6, FAM120A, FAM168A, FBXL5, FBXW7, FCGR1A, FCGR2A, FCGR3A, FGD2, FKBP15, FTL, GAB3, GAREM1, GAS6, GNA13, GPCPD1, GPD2, GRAMD1A, HAMP, HCK, HERPUD1, HIF1A, HIPK3, HLA-DRA, HMBOX1, HNRNPA3, HRH2, HSP90B1, IARS1, IFI44L, IGF2R, IKZF2, IL17RA, IL1RAP, IL4R, INTS6, INVS, ITGAV, JAK3, KDM4C, KLHL2, KLHL5, LAP3, LAPTM5, LARP4B, LCP2, LIMK2, MAPKAP1, ME2, MKNK1, MLLT10, MS4A6A, MTDH, NAMPT, NEK6, NIBAN1, P4HA1, PABPC1, PACSIN2, PBRM1, PCCA, PCNX1, PFKFB3, PJA2, PLSCR1, POU2F2, PPARD, PPP1R12A, PRKD3, PSAP, PTK2, PTPN2, PUM1, PUM3, PYGL, RAB1A, RAB7A, RANBP9, RAPGEF2, RASA2, RBMS1, RBPJ, REL, RGS1, RIC1, RNF111, RNF144B, RNF145, RNF149, RNGTT, RPL13, RPL28, RPL41, RPLP1, RPS19, RPS28, RPS8, RREB1, RUBCNL, SAMSN1, SCFD2, SCIN, SEC24D, SEC31A, SEL1L, SERPINB6, SERPINB9, SETBP1, SETD5, SH3TC1, SIPA1L1, SIPA1L2, SKI, SLC11A1, SLC11A2, SLC25A37, SLC2A5, SPATA13, SPATA6, SRGN, STAB1, STAT3, STK4, SUPT3H, TAF15, TBC1D14, TBC1D8, TM9SF2, TMCC1, TMEM163, TMSB4X, TPT1, TRPM2, TSPAN14, TTC7A, TYMP, UBE2D3, UBE2K, UBE2W, UBR5, UGCG, UGGT2, USO1, USP32, VMP1, VSIG4, WDR7, WSB1, XRN2, ZDHHC14, ZFAND6, ZFP36L1, ZMAT3, ZMYM4, ZNF407, ZNF804A

Column: 41392_2026_2794_MOESM14_ESM.xlsx-ST13_1-MIC_T2_C3
Genes (82): ADAM9, ADGRE2, ADGRG1, ANK2, ARHGAP31, ATP11C, BCL6, BIN1, CALR, CANX, CEMIP2, CHSY1, DDX10, DDX21, DNAJC3, DNAJC5, EIF4A1, ENO1, EPSTI1, ERC2, FAM110B, FCGR1A, FCGR3A, FPR1, GAREM1, GAS6, GCA, GK, GLUL, GRAMD1A, HAMP, HCK, HDAC4, HIVEP2, HRH2, HSP90B1, HSPA1A, HSPA5, IARS1, IKZF2, IL17RA, IL1RAP, IL4R, ITGAV, JAK3, KCNK13, KLHL2, LAP3, LIMK2, MKNK1, NAMPT, NEK6, NIBAN1, PDIA3, PDIA6, PFKFB3, PIM1, PLAC8, POU2F2, PRKD3, PTPN1, PUM3, RANBP9, RUBCNL, SEC24D, SEC63, SETBP1, SKI, SLC2A3, SLC2A5, SLC7A1, SLC7A5, SPATA13, SRGN, STAT3, TBC1D8, TMEM163, TNRC18, TYMP, UGCG, UGGT2, ZFP36

Column: 41392_2026_2794_MOESM14_ESM.xlsx-ST13_1-iLBD_Co_local
Genes (9): CNTN1, COL1A2, LAMA5, LAMC1, MDK, NOTCH2, SDC4, SV2A, SV2C

Column: 41392_2026_2794_MOESM14_ESM.xlsx-ST13_1-NC11_PD
Genes (5): GAPDH, H3-3B, NRGN, STMN1, TERF2IP

Column: 41392_2026_2794_MOESM14_ESM.xlsx-ST13_1-NC_SCENIC
Genes (9): BHLHE40, BHLHE41, ELK1, EN1, ETV3, GMEB2, NFE2L1, NR4A2, POU3F2

Column: 41392_2026_2794_MOESM14_ESM.xlsx-ST13_1-AST_T1_regulon
Genes (41): AEBP1, ARID5B, ARNT2, ASAP3, CEBPD, EAF2, ENO1, ESRRG, FOS, FOXN3, GPAM, HMBOX1, ID4, IFI16, JARID2, JUN, KAT2B, KLF12, LUZP2, MSRA, NCOA2, NFIB, NR2F1, PBX1, PDLIM5, PIR, PKNOX2, PRKN, RAB7A, SMAD1, SOX5, STOX1, TCF4, TEAD1, TRPS1, YBX3, ZBTB20, ZBTB7C, ZHX2, ZHX3, ZMYND8

Column: 41392_2026_2794_MOESM14_ESM.xlsx-ST13_1-AST_T2_regulon
Genes (25): ARNT2, ASAP3, ESRRG, ETV6, FOS, GLI2, GLIS3, GPAM, HIF3A, HMBOX1, KLF12, LUZP2, NFIB, NR3C2, PBX1, PPARGC1A, RFX2, SMAD3, SOX5, STOX1, TRPS1, ZBTB7C, ZFHX4, ZHX3, ZMYND8

Column: 41392_2026_2794_MOESM14_ESM.xlsx-ST13_1-MIC_T1_regulon
Genes (35): ATF6, BACH1, BHLHE41, BNC2, CEBPD, CHD1, CREBL2, EP300, FLI1, FOXP2, HNRNPD, IKZF1, MAF, MDM2, MEF2A, MXD4, NFATC3, NRIP1, PBX3, POU2F2, PPARD, PUM3, RB1, RBMS1, REL, RREB1, RUNX1, SF3B1, SMAP2, SP100, SP3, XRN2, ZBTB16, ZFHX3, ZNF846

Column: 41392_2026_2794_MOESM14_ESM.xlsx-ST13_1-MIC_T2_regulon
Genes (19): BCL6, CANX, CEBPD, HP1BP3, IKZF2, KCNIP1, KLF7, POU2F2, PUM3, RERE, RPL35, RPL6, RPS3, SND1, STAT3, TNRC18, ZBTB16, ZBTB20, ZNF846

Column: 41392_2026_2794_MOESM14_ESM.xlsx-ST13_1-CON_SC0
Genes (105): ABCB1, ABCG2, ACSS3, AHNAK, ALDH1L1, ANXA2, ARPC3, ATP13A4, ATP2B4, BAG3, BST2, C10orf105, C1QB, C1R, C2CD2, CASTOR1, CAVIN2, CD151, CD163, CD34, CD53, CD68, CFH, CHI3L1, CLDN5, CLEC16A, CLU, CNTFR, COL5A3, CP, DEPP1, ECE1, EHD1, EPAS1, EPHX1, FCGR2A, FXYD5, GABRB1, GRAMD1C, GYG1, HBA2, HIGD1B, HOPX, IFITM2, IFITM3, IL33R, KIAA1217, LEPROT, LHFPL6, LMO3, LRRC8A, MAOA, MCL1, MDFIC, MFGE8, NECTIN2, NIBAN2, NTRK3, NUPR1, PBXIP1, PCDHGB7, PDK4, PDLIM4, PECAM1, PKP4, PLIN1, PPP1R1B, RAMP1, RBPMS, RNF19A, RYR3, S100A9, S1PR1, SCARA3, SCIN, SEC14L1, SERPINA3, SERPINH1, SLC11A1, SLC14A1, SNORC, SOX9, SPARC, SPR, SRARP, STK32A, STOM, TAP1, TGFBR2, TGM2, TIMP1, TMBIM6, TMEM176A, TMPRSS5, TNFSF13, TRAF3IP2, TREM2, TSC22D1, UCHL1, UNG, VN1R1, VSIG4, VSIR, WARS1, ZFP36L1

Column: 41392_2026_2794_MOESM14_ESM.xlsx-ST13_1-CON_SC1
Genes (12): CLU, CNTFR, CP, EPHX1, GPX3, HBA2, MPZ, NUPR1, PBXIP1, SLC14A1, SNORC, SPARC

Column: 41392_2026_2794_MOESM14_ESM.xlsx-ST13_1-CON_SC10
Genes (202): A2M, ABCB1, ABCG2, ABI1, ALDH1L1, ALDH2, ALDOC, ALOX5AP, ANKRD46, AP2A1, APC, APOC1, APOE, APOL2, ARHGEF6, ARRB1, ATP1B2, ATP2B4, ATP5MG, ATXN10, BACH1, BAG3, BBOX1, BST2, C19orf53, C1QA, C1QB, C1QC, C1S, C1orf162, C3orf70, CABLES1, CASTOR1, CC2D2A, CD14, CD151, CD163, CD53, CD68, CD74, CEBPG, CFB, CHI3L1, CHPT1, CKMT2, CLDN5, CNN3, CNOT4, CORO1A, COX6A1, COXFA4, CTH, CXCL16, CYB5B, CYBB, CYSTM1, DAP, DCTD, DECR1, DEPP1, DLK1, EHD1, EIF2AK2, EIF4EBP2, ELAVL2, ELOVL2, ELOVL7, EMP1, ENG, EPAS1, EPHX1, ESD, ETV1, FABP3, FAM168A, FAM199X, FCGR3A, FPR1, FXYD5, GABRB1, GBE1, GFM1, GJB6, GLS, GMNN, GNS, GPX3, GRAMD2B, GYG1, HINT1, HMGCLL1, HOPX, HSPA9, HSPB1, ID4, IFITM2, IFITM3, IL33R, ITGB2, KCNJ16, LAIR1, LAPTM4A, LEPROT, LGALS1, LHFPL1, LIFR, LMO2, LMO3, LYPD1, MAOA, MAP3K5, MCFD2, ME1, MFGE8, MGST1, MKLN1, MKNK2, MLLT11, MSN, MYOF, NCAN, NDUFA12, NDUFAB1, NDUFAF8, NDUFC1, NIBAN2, NT5C2, NTRK2, NUPR1, OXTR, PARD3, PBXIP1, PECAM1, PGM2L1, PPP1R1B, PPP2R5A, PRCP, PRELP, PRICKLE2, PSMB1, PSMD14, PSME1, RBPMS, RIDA, RNF19A, RSU1, S100A8, S100A9, S1PR1, SCARA3, SEC14L1, SEC14L2, SERPINA3, SERPINH1, SFRP5, SLC14A1, SLC1A2, SLC1A3, SLC1A4, SLC39A12, SLC3A2, SLC4A4, SLC5A3, SMIM20, SNCA, SNCB, SNU13, SPARC, SPARCL1, STK32A, STOM, SYNE1, TAB2, TCEAL8, TGFBR2, TGM2, TIMM10, TIMP1, TMEM208, TMSB10, TMT1A, TNFRSF1A, TNFSF13, TPD52L1, TPM1, TRAF3IP2, TRDN, TREM2, TSC22D1, TUBB2B, TXNDC17, TYROBP, UBE2A, UBE2D3, UBLCP1, UNC13C, UQCR10, VN1R1, VSIG4, VSIR, WLS, ZFYVE21
